Gene lists read by software from the paper's tables and supplementary files (Rummagene). Names were converted to human gene symbols, whatever the organism studied; row order is not kept.

Genes (14): ABL1, ARAP2, CACNA1C, CENPF, COL6A3, DMBT1, FLG2, ITGA7, MUC17, PLXNA1, S100PBP, SYNE1, TCHH, ZFHX4
Column: 10549_2020_5836_MOESM3_ESM.xlsx-Sheet1-GENE; 10549_2020_5836_MOESM3_ESM.xlsx-Sheet1-GENEID; 10549_2020_Article_5836.nxml--Gene
Caption: Electronic supplementary material 3 (XLSX 41 kb)

Genes (1858): AADACL3, AAR2, AARS2, ABCA13, ABCB11, ABCB4, ABCC4, ABCF2, ABCG1, ABHD4, ABHD6, ABI1, ABI3BP, ABL1, ABLIM3, ACAT1, ACAT2, ACER2, ACIN1, ACKR1, ACKR2, ACKR5, ACOT11, ACOT7, ACP3, ACP5, ACP7, ACSBG2, ACSL1, ACSM2B, ACSM4, ACTN1, ADA, ADAD1, ADAM10, ADAM23, ADAM9, ADAMTS12, ADAMTS14, ADAMTS19, ADAMTS2, ADAMTSL2, ADAT2, ADCY10, ADCY3, ADCY5, ADCY9, ADGRE2, ADGRF1, ADGRF3, ADGRG3, ADGRG7, ADGRL1, ADGRL4, ADRA1D, ADSS1, AEBP1, AFAP1, AFF1, AFF2, AFG3L2, AGO1, AGPAT5, AGRN, AHNAK2, AHRR, AIF1L, AIMP1, AKAP10, AKAP11, AKAP13, AKAP19, AKAP3, AKR1C2, AKR1E2, ALAD, ALB, ALDH18A1, ALDH7A1, ALG12, ALMS1, ALOX5AP, ALPK1, ALPK3, ALPL, ALPP, AMPD2, AMY2B, AMZ2, ANAPC2, ANAPC4, ANK2, ANK3, ANKH, ANKRD17, ANKRD26, ANKRD35, ANKRD36C, ANKS1B, ANO1, ANO4, ANTXRL, AOC1, AOX1, AP1G1, AP1S2, AP3B1, AP5Z1, APEX1, APLF, APOB, APOL6, AQP8, ARAP1, ARAP2, ARAP3, ARFGAP3, ARFGEF3, ARHGAP21, ARHGAP22, ARHGAP26, ARHGAP33, ARHGAP4, ARHGAP40, ARHGEF11, ARHGEF19, ARHGEF4, ARHGEF5, ARID4B, ARK2N, ARL6, ARL8A, ARMC3, ARMCX4, ARSB, ARSL, ARTN, ASAP1, ASB1, ASB17, ASCC2, ASH1L, ASMTL, ASPSCR1, ASTN1, ATAD1, ATM, ATOH8, ATP2B4, ATP2C2, ATP5F1B, ATP7B, ATP8B2, ATXN1L, AUH, AUTS2, AXIN1, AXL, B3GAT3, B4GALNT4, B4GALT2, BAG1, BAHCC1, BANP, BARD1, BATF3, BAZ2A, BAZ2B, BBC3, BBS2, BCAM, BCAR3, BCAS3, BCKDK, BCL11A, BCL2L15, BCO1, BCR, BEGAIN, BEND6, BGN, BICRA, BIRC2, BLOC1S5, BLTP1, BMP2K, BNIPL, BOD1L1, BPI, BPTF, BRCA1, BRD3, BRINP2, BRWD1, BTBD8, BTLA, BTN3A3, BZW2, C10orf71, C10orf95, C11orf86, C12orf42, C12orf57, C14orf39, C19orf12, C19orf81, C1QTNF8, C1orf52, C1orf56, C20orf96, C2orf42, C2orf76, C3orf49, C3orf52, C4orf36, C6, C9orf57, CA14, CABIN1, CABLES2, CABP4, CACNA1B, CACNA1C, CACNA1F, CACNA1G, CACNG3, CADPS, CAMKMT, CAMTA1, CAND2, CANX, CAPN13, CAPN2, CAPN3, CAPRIN2, CARD10, CARD11, CARD19, CARMIL2, CARNS1, CASP6, CASP8, CASR, CAST, CAT, CATSPER4, CAV1, CBY2, CC2D1B, CCDC138, CCDC15, CCDC175, CCDC180, CCDC186, CCDC30, CCDC40, CCDC59, CCDC62, CCDC63, CCDC69, CCDC74A, CCDC88C, CCER2, CCL8, CCNE1, CCNH, CCNL2, CCNP, CCNQ, CCNT1, CCR4, CCT6A, CCT8, CCT8L2, CD101, CD163, CD200R1, CD200R1L, CD276, CD6, CD63, CD72, CDC20B, CDC27, CDC42, CDC42BPG, CDC6, CDH12, CDH13, CDH16, CDH2, CDH23, CDH5, CDK10, CDK17, CDK5RAP2, CDR2, CEACAM3, CEBPZ, CELSR1, CEMIP, CENPC, CENPF, CENPM, CEP104, CEP120, CEP152, CEP295, CEP295NL, CEP350, CEP78, CEP97, CEPT1, CERK, CFAP210, CFAP263, CFAP43, CFAP54, CFAP65, CFH, CFLAR, CHAD, CHD1L, CHD6, CHD9, CHDH, CHN1, CHRNA6, CHSY1, CHUK, CIART, CIITA, CIMAP1B, CIMIP2A, CIP2A, CIT, CLASRP, CLCF1, CLCN1, CLEC10A, CLIP1, CLIP2, CLNK, CLRN2, CLSTN2, CLTA, CLVS1, CMC1, CMKLR1, CMSS1, CMTM7, CMTR1, CNFN, CNGA3, CNGB1, CNIH3, CNKSR1, CNOT9, CNST, CNTN2, CNTN4, CNTNAP4, COASY, COG1, COG4, COIL, COL11A1, COL15A1, COL16A1, COL17A1, COL18A1, COL1A1, COL20A1, COL21A1, COL22A1, COL24A1, COL25A1, COL28A1, COL4A1, COL4A2, COL5A1, COL5A3, COL6A2, COL6A3, COL6A6, COL7A1, COL9A1, COL9A3, COPA, COPG1, COQ6, COX20, COX6A2, CPLANE1, CPNE8, CPNE9, CPPED1, CPS1, CPXM2, CRACR2A, CREB5, CREBBP, CREM, CRLF2, CROCC, CROCC2, CROT, CSF1R, CSF2RA, CSF2RB, CSMD1, CSPG4, CST1, CSTF2, CTAG2, CTBS, CTH, CTIF, CTNNB1, CTSA, CTTN, CUL3, CUL4A, CUX1, CWC27, CXADR, CXCR1, CYB5R2, CYFIP1, CYP11B1, CYP1A1, CYP2B6, CYP2C8, CYP2F1, CYP2U1, CYP4F2, CYTH2, CYTL1, DAB1, DAO, DAPK1, DAPK3, DAPL1, DAZL, DBX2, DCC, DCLK1, DCT, DCTD, DCTN3, DDB1, DDHD2, DDIT4L, DDX27, DDX3X, DDX49, DDX5, DEDD2, DEK, DENND2D, DENND4A, DEPDC7, DGKA, DGKD, DGKK, DGKQ, DGLUCY, DHDH, DHRS3, DIP2C, DIPK1C, DIS3L, DLK1, DLX3, DMBT1, DMC1, DMD, DMRT3, DMRTC2, DMWD, DNAAF9, DNAH1, DNAH11, DNAH17, DNAH2, DNAH3, DNAH5, DNAH7, DNAH8, DNAH9, DNAJA2, DNAJB11, DNAJB14, DNAJB8, DNAJC13, DNAJC14, DNAJC16, DNAJC25, DNAJC27, DOCK8, DOCK9, DOK6, DPAGT1, DPP10, DPP7, DPPA4, DRAXIN, DRC1, DRD2, DSC1, DSC2, DSCAML1, DST, DTX3, DTX3L, DTX4, DUOX1, DUS1L, DUSP22, DVL2, DYNC1H1, DYTN, DZANK1, EAPP, EBLN2, EBNA1BP2, ECD, ECT2L, EFCAB11, EFCAB13, EFEMP1, EFHC2, EFL1, EGF, EGFL6, EGFLAM, EIF2AK2, EIF3C, EIF4G1, EIF5, ELAC2, ELF5, ELFN1, ELK3, ELK4, ELL, ELMO3, ELSPBP1, EMILIN2, ENTR1, EPB41L2, EPB41L4B, EPHA10, EPHX3, EPN2, EPS8L2, ERBB3, ERC1, ERCC6L2, ERICH3, ERICH6, ERICH6B, ERMAP, ESPNL, ESR1, ESRRB, ESX1, ESYT3, ETV2, ETV3, ETV3L, ETV4, EVC, EXD2, EXOSC9, EXPH5, EYA1, EYS, EZH1, EZHIP, EZR, F10, F13A1, F8, FAM135B, FAM186A, FAM187B, FAM193A, FAM209B, FAM20C, FAM220A, FAM3B, FAM47E-STBD1, FAM91A1, FANK1, FARS2, FAT4, FBXL13, FBXL2, FBXO33, FBXW10B, FCGR2A, FCRL3, FCRLA, FDFT1, FFAR4, FGD2, FGF3, FGF6, FGGY, FHOD1, FILIP1, FJX1, FKBP15, FKBP4, FLG, FLG2, FLII, FLNB, FLT1, FLT4, FMN2, FMNL1, FMNL2, FMO2, FMR1, FNDC11, FNDC3A, FNDC3B, FOXK1, FOXK2, FOXO1, FRAS1, FREM1, FREM2, FRMD3, FRMD4B, FRMPD2, FRMPD4, FRYL, FSD1L, FSIP2, FSTL4, FSTL5, FUT4, FYB1, FYB2, FYCO1, FZD2, FZD6, GABRB3, GALNT1, GALNT14, GALT, GAN, GANAB, GAREM1, GART, GATA2, GCA, GCC1, GCC2, GCNT1, GCNT7, GCSAML, GGA1, GGCX, GID4, GLB1L2, GLCE, GLI2, GLI3, GLRA2, GLRX, GLT8D2, GNA12, GNA14, GNAI3, GNAL, GNB4, GNB5, GNGT2, GNMT, GP1BA, GPATCH1, GPER1, GPLD1, GPR171, GPRIN2, GRAMD1A, GRAMD2B, GREB1, GRHL3, GRIA4, GRIN3B, GRINA, GRM8, GRXCR2, GSDME, GSPT1, GSTP1, GTF2E1, GTF2IRD2, GTF3C1, GUCA1C, GUCY2C, H1-5, H2BC26, H3C3, H3C8, H4C6, HAGHL, HBG1, HCAR3, HCLS1, HDAC5, HDGFL1, HDLBP, HEATR4, HECTD3, HELQ, HELZ2, HEPHL1, HERC1, HERC6, HHATL, HIPK2, HIRIP3, HIVEP1, HIVEP3, HK3, HMG20B, HMGXB3, HNF4A, HNRNPH1, HNRNPLL, HNRNPM, HNRNPU, HOMER1, HOMER2, HSP90B1, HSPA12B, HSPA4L, HTR6, HUS1, HYAL2, HYDIN, HYOU1, IBA57, ICA1, ID1, ID3, IFNA21, IFT54, IGFBP5, IGFLR1, IGFN1, IGSF10, IGSF6, IKBKE, IL10, IL10RB, IL22, IL27RA, IL2RB, IL4I1, IL7R, IMMP2L, INO80, INPP4A, INPP4B, INPPL1, IPO8, IQCE, IQCK, IQCN, IRAG1, IRAG2, IRX6, ITGA5, ITGA7, ITGA9, ITGAE, ITGAM, ITGB1, ITGBL1, ITIH2, ITPA, ITPR1, ITPRID1, ITSN2, IVNS1ABP, JAG2, JAKMIP1, JCAD, JUNB, JUP, KAT6A, KAZN, KCNA4, KCNIP1, KCNIP4, KCNK6, KCNMA1, KCNQ5, KDM2A, KDM4D, KDM5B, KIAA0930, KIAA1549, KIAA1671, KIF13A, KIF1B, KIF26A, KIF27, KIF2C, KIF3A, KIFAP3, KIFC2, KIRREL1, KLC3, KLF10, KLHDC10, KLHDC8A, KLHL11, KLHL17, KLHL23, KLHL3, KLK14, KLK3, KLK4, KLK7, KLRF2, KMT2B, KMT5B, KNG1, KNL1, KNTC1, KPNA6, KPNB1, KRABD2, KRI1, KRIT1, KRT24, KRT5, KRTAP12-2, KRTAP4-6, KRTDAP, KSR1, KSR2, KYNU, L1TD1, L3HYPDH, L3MBTL1, LAMA5, LAMC3, LAMTOR5, LARP1B, LARP4B, LAT2, LATS2, LBR, LCE2A, LCE6A, LCLAT1, LCMT1, LCN15, LCORL, LETMD1, LGR4, LGR5, LHX2, LMBR1, LMO7, LMOD1, LMOD3, LMTK3, LNPEP, LOXHD1, LRIG3, LRP1B, LRP2, LRR1, LRRC28, LRRC47, LRRC71, LRRC8E, LRRFIP2, LRRK1, LRRN3, LRSAM1, LRTM3, LTBP4, LTN1, LTV1, LYPD4, LZTS2, MAB21L3, MACC1, MACROD2, MAF, MAGEC2, MAGED2, MAGI1, MAGI3, MAGOHB, MAJIN, MAP1LC3A, MAP1S, MAP2, MAP2K3, MAP3K4, MAP4K4, MAP4K5, MAPK10, MAPK12, MAPK4, MAPKAP1, MAPKAPK2, MASP1, MAST1, MAST3, MAST4, MAT2B, MATN2, MAU2, MBOAT4, MCF2L, MCRIP1, MDGA1, MDM4, MECR, MED12, MED12L, MED23, MED29, MEGF10, MEOX1, METTL13, METTL22, MFN2, MFSD6L, MGA, MGAT5B, MIB2, MICAL3, MICALL2, MIDEAS, MINDY1, MINDY4, MKI67, MLXIP, MMP2, MMP20, MMP25, MNS1, MOSPD1, MOV10L1, MPC1L, MPO, MPP2, MPP4, MRGPRE, MRGPRX4, MROH2B, MROH7, MRPL1, MRPL28, MRPL43, MRPL50, MRPS14, MRPS15, MS4A4E, MS4A5, MSR1, MSRB1, MTA3, MTERF1, MTHFD2, MTMR4, MTPAP, MTR, MTSS1, MUC12, MUC15, MUC16, MUC17, MUC3A, MUC5AC, MVP, MXRA7, MYBL2, MYBPC3, MYH2, MYH9, MYL10, MYLK, MYO10, MYO1F, MYO5B, MYO5C, MYOM3, MYORG, N4BP2L2, NACA2, NACC2, NALCN, NAP1L2, NAV2, NBAS, NBEA, NBEAL1, NBPF1, NBPF9, NCAM2, NCAPG, NCOA1, NCOA3, NCOA7, NCOR1, NDC1, NDRG1, NDRG2, NDUFA10, NDUFV1, NEB, NEBL, NEDD9, NEFM, NEIL1, NEK5, NELFCD, NEXN, NF1, NF2, NFATC2, NFIB, NFKBID, NHS, NHSL2, NIBAN1, NIBAN2, NIN, NIPA2, NKAIN2, NKPD1, NKX1-2, NLGN4X, NLRC5, NLRP13, NME4, NME8, NMUR1, NMUR2, NOC2L, NOS1, NOS2, NOS3, NOTCH2, NOX3, NOX4, NPR1, NPY5R, NQO2, NR1H2, NR2C1, NR2C2, NR3C1, NRIP1, NRP1, NSG2, NSMAF, NSMCE1, NT5C3A, NT5DC3, NTN1, NTNG2, NTRK1, NUFIP2, NUGGC, NUMBL, NUP214, NUP43, NUP93, NUP98, NWD2, NXPE4, ODAD2, ODR4, OFD1, OGA, OPHN1, OPRM1, OR10G2, OR10K2, OR10R2, OR10Z1, OR14A16, OR2D3, OR2L5, OR2T12, OR2V2, OR52A1, OR52M1, OR56B1, OR5F1, OR5H2, OR5W2, OR6M1, OR7G1, OR8B4, OSBPL11, OSBPL6, OSCP1, OTOF, OTOG, OTOGL, OTOP2, OTOP3, P2RX4, P3H4, PABPC4L, PADI2, PADI3, PADI4, PAGE3, PAK5, PALM2AKAP2, PALMD, PAPLN, PARP2, PARP4, PARP9, PASD1, PATJ, PAX9, PBLD, PCARE, PCBP2, PCCA, PCCB, PCDH11X, PCDH12, PCDH15, PCDH17, PCDHA13, PCDHAC2, PCDHB11, PCDHB3, PCDHB6, PCDHB7, PCDHB8, PCDHGC3, PCDHGC5, PCNT, PCSK2, PCSK5, PCYT1B, PDCD6IP, PDE11A, PDE1B, PDE4A, PDE4D, PDE6C, PDK1, PDLIM5, PDXK, PDZD2, PDZD8, PDZD9, PELI2, PER3, PEX6, PFAS, PGAP1, PGAP3, PGLYRP2, PHACTR4, PHF14, PHIP, PHKB, PHOSPHO2, PHYH, PIAS3, PIAS4, PIEZO2, PIF1, PIK3C2A, PIK3CG, PITPNB, PITPNM1, PIWIL4, PJA2, PKD2L1, PKHD1, PKP2, PLA2G2A, PLA2G3, PLA2G4E, PLAT, PLCB1, PLCB2, PLCD3, PLCE1, PLCG2, PLCL1, PLD1, PLD2, PLD5, PLEC, PLEKHG1, PLEKHG2, PLEKHG3, PLEKHN1, PLEKHS1, PLK2, PLSCR1, PLXNA1, PLXNA3, PLXNA4, PLXNB2, PLXND1, PMEPA1, PMPCA, PNKD, PNPLA3, PNPLA6, PNPLA7, POC1A, POC1B-GALNT4, POFUT3, POLB, POLE, POLR2D, POLR3B, POMP, POT1, POTEC, POTEG, PPARG, PPBP, PPFIA1, PPFIA4, PPFIBP1, PPFIBP2, PPIL2, PPIP5K1, PPME1, PPP1R13L, PPP1R16B, PPP2R1A, PPP2R2C, PPP2R3A, PPP2R5B, PRDM11, PRDM5, PRDX3, PREX1, PRIMPOL, PRKAA2, PRKCA, PRKCI, PRKD1, PRKDC, PRM3, PROK2, PROX2, PRPS2, PRR36, PRR5, PRSS37, PRSS54, PRTG, PSD4, PSMB5, PSMC1, PSMC3IP, PTCHD1, PTGER4, PTGIS, PTGR1, PTH1R, PTH2R, PTPN13, PTPN14, PTPN3, PTPRB, PTPRM, PTPRN, PTPRO, PUM1, PWWP2B, PYGB, PYGL, QRFPR, R3HDM2, R3HDML, RAB40B, RAD50, RAD54B, RAD9A, RAET1G, RAPGEF4, RAPGEFL1, RBBP8NL, RBFOX1, RBFOX3, RBL2, RBM24, RBM3, RBMXL3, RBP2, RBPJ, RCC1, RDH5, REG1A, RELN, REPS1, RESF1, REST, RFC2, RFX5, RFX8, RGL3, RGS14, RGS22, RGS6, RGS7, RGSL1, RHOD, RHOT2, RIGI, RIMBP2, RINL, RIPK2, RMI1, RMND5B, RNASE13, RNASET2, RNF103, RNF111, RNF113A, RNF144A, RNF212, RNF217, RNF224, RNF40, RNFT2, ROCK1, RP1L1, RPA1, RPF2, RPGRIP1L, RPIA, RPS3, RPS3A, RPS6KA2, RPS6KB2, RPTN, RPTOR, RRBP1, RRP12, RSL24D1, RSPH4A, RTCB, RTN4, RTTN, RUFY1, RUNX1, RYR2, RYR3, S100PBP, S1PR3, SAAL1, SAMD4A, SAMD5, SAMD8, SAMD9, SART1, SART3, SBF1, SBNO1, SBNO2, SCAMP1, SCMH1, SCN10A, SCN11A, SCN2A, SCN9A, SDAD1, SDCBP2, SEC16A, SEC23B, SEC24C, SEC62, SECISBP2, SELPLG, SEMA3G, SEMA4B, SEMA5A, SEMA7A, SENP2, SERINC2, SERINC5, SERPINA12, SERPINE1, SERPINE2, SETBP1, SETD1A, SETD3, SETD4, SEZ6, SF1, SFI1, SFSWAP, SFTPD, SGIP1, SGO1, SGSM2, SH2B2, SH2D4A, SH3BGR, SH3D19, SH3TC2, SHB, SHC4, SHISA6, SHMT2, SHROOM3, SHROOM4, SIK3, SIMC1, SIN3A, SIPA1, SIPA1L2, SIPA1L3, SIRAL1, SIT1, SIX4, SKAP1, SLC10A6, SLC12A1, SLC12A3, SLC12A5, SLC13A1, SLC15A4, SLC16A7, SLC18A1, SLC1A1, SLC1A2, SLC1A3, SLC22A1, SLC22A8, SLC23A1, SLC23A2, SLC25A1, SLC25A17, SLC25A37, SLC26A7, SLC26A8, SLC26A9, SLC27A6, SLC2A7, SLC30A10, SLC33A2, SLC34A2, SLC35E2B, SLC35F6, SLC38A10, SLC39A6, SLC43A1, SLC44A1, SLC4A11, SLC4A1AP, SLC4A9, SLC5A12, SLC5A4, SLC66A2, SLC6A6, SLC7A6, SLC9A1, SLC9A4, SLC9A6, SLC9C1, SLC9D1, SLCO1C1, SLCO2A1, SLCO2B1, SLCO4A1, SLFN11, SLFN5, SLIRP, SLIT1, SLIT3, SLITRK2, SLITRK6, SLK, SLX9, SMAD1, SMARCA2, SMARCA4, SMARCAL1, SMC1A, SMC3, SMIM21, SMIM23, SMKR1, SMO, SMTNL1, SMURF1, SNX25, SNX27, SNX31, SNX6, SOAT2, SORBS1, SORCS2, SORD, SORT1, SP100, SP2, SPACA6, SPAG17, SPAG5, SPANXB1, SPATA1, SPATA13, SPATA18, SPATA31C1, SPATA31D4, SPATA32, SPECC1, SPEG, SPG11, SPG7, SPHKAP, SPICE1, SPON1, SPRYD3, SPTA1, SPTAN1, SPTB, SPZ1, SRCAP, SREBF2, SRL, SRP68, SRP72, SRPK2, SRRM2, SRRM5, SSH2, SSRP1, SSTR5, ST3GAL1, ST6GALNAC6, ST8SIA3, STAB2, STARD9, STC2, STK32C, STRN, STXBP5L, STXBP6, SUCO, SULT2B1, SUMF2, SUMO3, SUN1, SUOX, SUPT16H, SUPT20HL2, SUSD2, SVEP1, SVIL, SVOPL, SWAP70, SWI5, SYCN, SYMPK, SYNDIG1L, SYNE1, SYNJ2, SYT1, SYTL2, SYTL3, TACC1, TACC2, TADA3, TAF1, TAF12, TAF5L, TAGAP, TAGLN, TANC2, TAPT1, TARBP1, TBC1D10C, TBC1D31, TBC1D5, TBC1D9B, TBCD, TBL3, TBPL1, TBX2, TCF3, TCHH, TCOF1, TCP11L1, TEAD2, TEDC1, TEF, TEK, TEN1, TENM4, TEP1, TEX13B, TEX35, TFAM, TFCP2, TFEC, TG, TGM2, TGM4, THADA, THBS2, THPO, THSD7A, TICAM1, TICRR, TIMD4, TIMP1, TINAG, TJP3, TLE1, TLL1, TLN1, TLN2, TLR4, TLX1, TM2D3, TM9SF3, TMCC3, TMCO4, TMCO5A, TMEM128, TMEM156, TMEM171, TMEM213, TMEM236, TMEM237, TMEM259, TMEM26, TMEM270, TMEM63C, TMEM87A, TMF1, TMIGD2, TMPRSS15, TMPRSS3, TNFRSF10C, TNFRSF8, TNK2, TNS1, TNS2, TOGARAM1, TOX, TP53, TP53AIP1, TP53BP1, TP53INP1, TP63, TPO, TPR, TPSAB1, TPSD1, TPTE, TRAF3, TRAF3IP3, TRAF7, TRAIP, TRAPPC10, TRAPPC14, TRAPPC5, TRIM17, TRIM37, TRIM6, TRIM64B, TRIM7, TRIO, TRIOBP, TRMT10B, TRMT2A, TRO, TRPA1, TRPM3, TRPM4, TRPM5, TRPM6, TRRAP, TSC1, TSEN54, TSPAN10, TSPAN32, TSPAN33, TTC17, TTC21A, TTC24, TTC28, TTC29, TTC7B, TTC8, TTLL1, TTLL7, TTN, TUBGCP2, TUBGCP6, TXNDC16, TXNDC2, TXNL4A, TXNRD1, TYRO3, UBA3, UBE2E2, UBE2R2, UBE3A, UBN1, UBR2, UBR5, UCHL5, UCN3, UGGT1, UGT1A10, UGT2B11, UGT3A2, UGT8, UNC13C, UNC45B, UNC5A, UNC80, UNK, UPK1A, UQCC1, USH2A, USP14, USP15, USP18, USP19, USP35, USP45, USP46, UTP15, UTP18, VCAN, VCL, VCPIP1, VEZT, VIT, VPS28, VPS33B, VPS39, VPS54, VPS9D1, VTCN1, VWA3A, VWDE, WASHC4, WDFY4, WDPCP, WDR17, WDR18, WDR35, WDR4, WDR44, WDR64, WDR83OS, WDR86, WDTC1, WHRN, WIPF3, WLS, WNK1, WNK2, WRN, WWOX, WWP1, XAB2, XDH, XG, XIRP2, XPO5, XPOT, XXYLT1, YAP1, YEATS2, YLPM1, YME1L1, ZBTB10, ZBTB14, ZBTB49, ZC3H4, ZC3HAV1, ZC3HAV1L, ZCCHC7, ZCRB1, ZDHHC11, ZDHHC11B, ZFHX2, ZFHX3, ZFHX4, ZFP28, ZFP36L1, ZFPM1, ZFR, ZFYVE26, ZFYVE28, ZGPAT, ZMAT4, ZNF107, ZNF175, ZNF195, ZNF23, ZNF263, ZNF273, ZNF274, ZNF318, ZNF34, ZNF382, ZNF385C, ZNF391, ZNF398, ZNF44, ZNF440, ZNF441, ZNF493, ZNF543, ZNF546, ZNF570, ZNF592, ZNF609, ZNF625, ZNF644, ZNF655, ZNF726, ZNF737, ZNF74, ZNF740, ZNF746, ZNF761, ZNF778, ZNF780B, ZNF845, ZNF98, ZSWIM1, ZSWIM2, ZSWIM6, ZSWIM8, ZSWIM9
Column: 10549_2020_5836_MOESM2_ESM.xlsx-Group_A-Unnamed_10
Caption: Electronic supplementary material 2 (XLSX 275 kb)

Genes (1860): AADACL3, AAR2, AARS2, ABCA13, ABCB11, ABCB4, ABCC4, ABCF2, ABCG1, ABHD4, ABHD6, ABI1, ABI3BP, ABL1, ABLIM3, ACAT1, ACAT2, ACER2, ACIN1, ACKR1, ACKR2, ACKR5, ACOT11, ACOT7, ACP3, ACP5, ACP7, ACSBG2, ACSL1, ACSM2B, ACSM4, ACTN1, ADA, ADAD1, ADAM10, ADAM23, ADAM9, ADAMTS12, ADAMTS14, ADAMTS19, ADAMTS2, ADAMTSL2, ADAT2, ADCY10, ADCY3, ADCY5, ADCY9, ADGRE2, ADGRF1, ADGRF3, ADGRG3, ADGRG7, ADGRL1, ADGRL4, ADRA1D, ADSS1, AEBP1, AFAP1, AFF1, AFF2, AFG3L2, AGO1, AGPAT5, AGRN, AHNAK2, AHRR, AIF1L, AIMP1, AKAP10, AKAP11, AKAP13, AKAP19, AKAP3, AKR1C2, AKR1E2, ALAD, ALB, ALDH18A1, ALDH7A1, ALG12, ALMS1, ALOX5AP, ALPK1, ALPK3, ALPL, ALPP, AMPD2, AMY2B, AMZ2, ANAPC2, ANAPC4, ANK2, ANK3, ANKH, ANKRD17, ANKRD26, ANKRD35, ANKRD36C, ANKS1B, ANO1, ANO4, ANTXRL, AOC1, AOX1, AP1G1, AP1S2, AP3B1, AP5Z1, APEX1, APLF, APOB, APOL6, AQP8, ARAP1, ARAP2, ARAP3, ARFGAP3, ARFGEF3, ARHGAP21, ARHGAP22, ARHGAP26, ARHGAP33, ARHGAP4, ARHGAP40, ARHGEF11, ARHGEF19, ARHGEF4, ARHGEF5, ARID4B, ARK2N, ARL6, ARL8A, ARMC3, ARMCX4, ARSB, ARSL, ARTN, ASAP1, ASB1, ASB17, ASCC2, ASH1L, ASMTL, ASPSCR1, ASTN1, ATAD1, ATM, ATOH8, ATP2B4, ATP2C2, ATP5F1B, ATP7B, ATP8B2, ATXN1L, AUH, AUTS2, AXIN1, AXL, B3GAT3, B4GALNT4, B4GALT2, BAG1, BAHCC1, BANP, BARD1, BATF3, BAZ2A, BAZ2B, BBC3, BBS2, BCAM, BCAR3, BCAS3, BCKDK, BCL11A, BCL2L15, BCO1, BCR, BEGAIN, BEND6, BGN, BICRA, BIRC2, BLOC1S5, BLTP1, BMP2K, BNIPL, BOD1L1, BPI, BPTF, BRCA1, BRD3, BRINP2, BRWD1, BTBD8, BTLA, BTN3A3, BZW2, C10orf71, C10orf95, C11orf86, C12orf42, C12orf57, C14orf39, C19orf12, C19orf81, C1QTNF8, C1orf52, C1orf56, C20orf96, C2orf42, C2orf76, C3orf49, C3orf52, C4orf36, C4orf54, C6, C9orf57, CA14, CABIN1, CABLES2, CABP4, CACNA1B, CACNA1C, CACNA1F, CACNA1G, CACNG3, CADPS, CAMKMT, CAMTA1, CAND2, CANX, CAPN13, CAPN2, CAPN3, CAPRIN2, CARD10, CARD11, CARD19, CARMIL2, CARNS1, CASP6, CASP8, CASR, CAST, CAT, CATSPER4, CAV1, CBLIF, CBY2, CC2D1B, CCDC138, CCDC15, CCDC175, CCDC180, CCDC186, CCDC30, CCDC40, CCDC59, CCDC62, CCDC63, CCDC69, CCDC74A, CCDC88C, CCER2, CCL8, CCNE1, CCNH, CCNL2, CCNP, CCNQ, CCNT1, CCR4, CCT6A, CCT8, CCT8L2, CD101, CD163, CD200R1, CD200R1L, CD276, CD6, CD63, CD72, CDC20B, CDC27, CDC42, CDC42BPG, CDC6, CDH12, CDH13, CDH16, CDH2, CDH23, CDH5, CDK10, CDK17, CDK5RAP2, CDR2, CEACAM3, CEBPZ, CELSR1, CEMIP, CENPC, CENPF, CENPM, CEP104, CEP120, CEP152, CEP295, CEP295NL, CEP350, CEP78, CEP97, CEPT1, CERK, CFAP210, CFAP263, CFAP43, CFAP54, CFAP65, CFH, CFLAR, CHAD, CHD1L, CHD6, CHD9, CHDH, CHN1, CHRNA6, CHSY1, CHUK, CIART, CIITA, CIMAP1B, CIMIP2A, CIP2A, CIROP, CIT, CLASRP, CLCF1, CLCN1, CLEC10A, CLIP1, CLIP2, CLNK, CLRN2, CLSTN2, CLTA, CLVS1, CMC1, CMKLR1, CMSS1, CMTM7, CMTR1, CNFN, CNGA3, CNGB1, CNIH3, CNKSR1, CNOT9, CNST, CNTN2, CNTN4, CNTNAP4, COASY, COG1, COG4, COIL, COL11A1, COL15A1, COL16A1, COL17A1, COL18A1, COL1A1, COL20A1, COL21A1, COL22A1, COL24A1, COL25A1, COL28A1, COL4A1, COL4A2, COL5A1, COL5A3, COL6A2, COL6A3, COL6A6, COL7A1, COL9A1, COL9A3, COPA, COPG1, COQ6, COX20, COX6A2, CPLANE1, CPNE8, CPNE9, CPPED1, CPS1, CPXM2, CRACR2A, CREB5, CREBBP, CREM, CRLF2, CROCC, CROCC2, CROT, CSF1R, CSF2RA, CSF2RB, CSMD1, CSPG4, CST1, CSTF2, CTAG2, CTBS, CTH, CTIF, CTNNB1, CTSA, CTTN, CUL3, CUL4A, CUX1, CWC27, CXADR, CXCR1, CYB5R2, CYFIP1, CYP11B1, CYP1A1, CYP2B6, CYP2C8, CYP2F1, CYP2U1, CYP4F2, CYTH2, CYTL1, DAB1, DAO, DAPK1, DAPK3, DAPL1, DAZL, DBX2, DCC, DCLK1, DCT, DCTD, DCTN3, DDB1, DDHD2, DDIT4L, DDX27, DDX3X, DDX49, DDX5, DEDD2, DEK, DENND2D, DENND4A, DEPDC7, DGKA, DGKD, DGKK, DGKQ, DGLUCY, DHDH, DHRS3, DIP2C, DIPK1C, DIS3L, DLK1, DLX3, DMBT1, DMC1, DMD, DMRT3, DMRTC2, DMWD, DNAAF9, DNAH1, DNAH11, DNAH17, DNAH2, DNAH3, DNAH5, DNAH7, DNAH8, DNAH9, DNAJA2, DNAJB11, DNAJB14, DNAJB8, DNAJC13, DNAJC14, DNAJC16, DNAJC25, DNAJC27, DOCK8, DOCK9, DOK6, DPAGT1, DPP10, DPP7, DPPA4, DRAXIN, DRC1, DRD2, DSC1, DSC2, DSCAML1, DST, DTX3, DTX3L, DTX4, DUOX1, DUS1L, DUSP22, DVL2, DYNC1H1, DYTN, DZANK1, EAPP, EBLN2, EBNA1BP2, ECD, ECT2L, EFCAB11, EFCAB13, EFEMP1, EFHC2, EFL1, EGF, EGFL6, EGFLAM, EIF2AK2, EIF3C, EIF4G1, EIF5, ELAC2, ELF5, ELFN1, ELK3, ELK4, ELL, ELMO3, ELSPBP1, EMILIN2, ENTR1, EPB41L2, EPB41L4B, EPHA10, EPHX3, EPN2, EPS8L2, ERBB3, ERC1, ERCC6L2, ERICH3, ERICH6, ERICH6B, ERMAP, ESPNL, ESR1, ESRRB, ESX1, ESYT3, ETV2, ETV3, ETV3L, ETV4, EVC, EXD2, EXOSC9, EXPH5, EYA1, EYS, EZH1, EZHIP, EZR, F10, F13A1, F8, FAM135B, FAM186A, FAM187B, FAM193A, FAM209B, FAM20C, FAM220A, FAM3B, FAM47E-STBD1, FAM91A1, FANK1, FARS2, FAT4, FBXL13, FBXL2, FBXO33, FBXW10B, FCGR2A, FCRL3, FCRLA, FDFT1, FFAR4, FGD2, FGF3, FGF6, FGGY, FHOD1, FILIP1, FJX1, FKBP15, FKBP4, FLG, FLG2, FLII, FLNB, FLT1, FLT4, FMN2, FMNL1, FMNL2, FMO2, FMR1, FNDC11, FNDC3A, FNDC3B, FOXK1, FOXK2, FOXO1, FRAS1, FREM1, FREM2, FRMD3, FRMD4B, FRMPD2, FRMPD4, FRYL, FSD1L, FSIP2, FSTL4, FSTL5, FUT4, FYB1, FYB2, FYCO1, FZD2, FZD6, GABRB3, GALNT1, GALNT14, GALT, GAN, GANAB, GAREM1, GART, GATA2, GCA, GCC1, GCC2, GCNT1, GCNT7, GCSAML, GGA1, GGCX, GID4, GLB1L2, GLCE, GLI2, GLI3, GLRA2, GLRX, GLT8D2, GNA12, GNA14, GNAI3, GNAL, GNB4, GNB5, GNGT2, GNMT, GP1BA, GPATCH1, GPER1, GPLD1, GPR171, GPRIN2, GRAMD1A, GRAMD2B, GREB1, GRHL3, GRIA4, GRIN3B, GRINA, GRM8, GRXCR2, GSDME, GSPT1, GSTP1, GTF2E1, GTF2IRD2, GTF3C1, GUCA1C, GUCY2C, H1-5, H2BC26, H3C8, H4C6, HAGHL, HBG1, HCAR3, HCLS1, HDAC5, HDGFL1, HDLBP, HEATR4, HECTD3, HELQ, HELZ2, HEPHL1, HERC1, HERC6, HHATL, HIPK2, HIRIP3, HIVEP1, HIVEP3, HK3, HMG20B, HMGXB3, HNF4A, HNRNPH1, HNRNPLL, HNRNPM, HNRNPU, HOMER1, HOMER2, HSP90B1, HSPA12B, HSPA4L, HTR6, HUS1, HYAL2, HYDIN, HYOU1, IBA57, ICA1, ID1, ID3, IFNA21, IFT54, IGFBP5, IGFLR1, IGFN1, IGSF10, IGSF6, IKBKE, IL10, IL10RB, IL22, IL27RA, IL2RB, IL4I1, IL7R, IMMP2L, INO80, INPP4A, INPP4B, INPPL1, IPO8, IQCE, IQCK, IQCN, IRAG1, IRAG2, IRX6, ITGA5, ITGA7, ITGA9, ITGAE, ITGAM, ITGB1, ITGBL1, ITIH2, ITPA, ITPR1, ITPRID1, ITSN2, IVNS1ABP, JAG2, JAKMIP1, JCAD, JUNB, JUP, KAT6A, KAZN, KCNA4, KCNIP1, KCNIP4, KCNK6, KCNMA1, KCNQ5, KDM2A, KDM4D, KDM5B, KIAA0930, KIAA1549, KIAA1671, KIF13A, KIF1B, KIF26A, KIF27, KIF2C, KIF3A, KIFAP3, KIFC2, KIRREL1, KLC3, KLF10, KLHDC10, KLHDC8A, KLHL11, KLHL17, KLHL3, KLK14, KLK3, KLK4, KLK7, KLRF2, KMT2B, KMT5B, KNG1, KNL1, KNTC1, KPNA6, KPNB1, KRABD2, KRI1, KRIT1, KRT24, KRT5, KRTAP12-2, KRTAP4-6, KRTDAP, KSR1, KSR2, KYNU, L1TD1, L3HYPDH, L3MBTL1, LAMA5, LAMC3, LAMTOR5, LARP1B, LARP4B, LAT2, LATS2, LBR, LCE2A, LCE6A, LCLAT1, LCMT1, LCN15, LCORL, LETMD1, LGR4, LGR5, LHX2, LMBR1, LMO7, LMOD1, LMOD3, LMTK3, LNPEP, LOC400499, LOXHD1, LRIG3, LRP1B, LRP2, LRR1, LRRC28, LRRC47, LRRC71, LRRC8E, LRRFIP2, LRRK1, LRRN3, LRSAM1, LRTM3, LTBP4, LTN1, LTV1, LYPD4, LZTS2, MAB21L3, MACC1, MACROD2, MAF, MAGEC2, MAGED2, MAGI1, MAGI3, MAGOHB, MAJIN, MAP1LC3A, MAP1S, MAP2, MAP2K3, MAP3K4, MAP4K4, MAP4K5, MAPK10, MAPK12, MAPK4, MAPKAP1, MAPKAPK2, MASP1, MAST1, MAST3, MAST4, MAT2B, MATN2, MAU2, MBOAT4, MCF2L, MCRIP1, MDGA1, MDM4, MECR, MED12, MED12L, MED23, MED29, MEGF10, MEOX1, METTL13, METTL22, MFN2, MFSD6L, MGA, MGAT5B, MIB2, MICAL3, MICALL2, MIDEAS, MINDY1, MINDY4, MKI67, MLXIP, MMP2, MMP20, MMP25, MNS1, MOSPD1, MOV10L1, MPC1L, MPO, MPP2, MPP4, MRGPRE, MRGPRX4, MROH2B, MROH7, MRPL1, MRPL28, MRPL43, MRPL50, MRPS14, MRPS15, MS4A4E, MS4A5, MSR1, MSRB1, MTA3, MTERF1, MTHFD2, MTMR4, MTPAP, MTR, MTSS1, MUC12, MUC15, MUC16, MUC17, MUC3A, MUC5AC, MVP, MXRA7, MYBL2, MYBPC3, MYH2, MYH9, MYL10, MYLK, MYO10, MYO1F, MYO5B, MYO5C, MYOM3, MYORG, N4BP2L2, NACA2, NACC2, NALCN, NAP1L2, NAV2, NBAS, NBEA, NBEAL1, NBPF1, NBPF9, NCAM2, NCAPG, NCOA1, NCOA3, NCOA7, NCOR1, NDC1, NDRG1, NDRG2, NDUFA10, NDUFV1, NEB, NEBL, NEDD9, NEFM, NEIL1, NEK5, NELFCD, NEXN, NF1, NF2, NFATC2, NFIB, NFKBID, NHS, NHSL2, NIBAN1, NIBAN2, NIN, NIPA2, NKAIN2, NKPD1, NKX1-2, NLGN4X, NLRC5, NLRP13, NME4, NME8, NMUR1, NMUR2, NOC2L, NOS1, NOS2, NOS3, NOTCH2, NOX3, NOX4, NPR1, NPY5R, NQO2, NR1H2, NR2C1, NR2C2, NR3C1, NRIP1, NRP1, NSG2, NSMAF, NSMCE1, NT5C3A, NT5DC3, NTN1, NTNG2, NTRK1, NUFIP2, NUGGC, NUMBL, NUP214, NUP43, NUP93, NUP98, NWD2, NXPE4, ODAD2, ODR4, OFD1, OGA, OPHN1, OPRM1, OR10G2, OR10K2, OR10R2, OR10Z1, OR14A16, OR2D3, OR2L5, OR2T12, OR2V2, OR52A1, OR52M1, OR56B1, OR5F1, OR5H2, OR5W2, OR6M1, OR7G1, OR8B4, OSBPL11, OSBPL6, OSCP1, OTOF, OTOG, OTOGL, OTOP2, OTOP3, P2RX4, P3H4, PABPC4L, PADI2, PADI3, PADI4, PAGE3, PAK5, PALMD, PAPLN, PARP2, PARP4, PARP9, PASD1, PATJ, PAX9, PBLD, PCARE, PCBP2, PCCA, PCCB, PCDH11X, PCDH12, PCDH15, PCDH17, PCDHA13, PCDHAC2, PCDHB11, PCDHB3, PCDHB6, PCDHB7, PCDHB8, PCDHGC3, PCDHGC5, PCNT, PCSK2, PCSK5, PCYT1B, PDCD6IP, PDE11A, PDE1B, PDE4A, PDE4D, PDE6C, PDK1, PDLIM5, PDXK, PDZD2, PDZD8, PDZD9, PELI2, PER3, PEX6, PFAS, PGAP1, PGAP3, PGLYRP2, PHACTR4, PHF14, PHIP, PHKB, PHOSPHO2, PHYH, PIAS3, PIAS4, PIEZO2, PIF1, PIK3C2A, PIK3CG, PITPNB, PITPNM1, PIWIL4, PJA2, PKD2L1, PKHD1, PKP2, PLA2G2A, PLA2G3, PLA2G4E, PLAT, PLCB1, PLCB2, PLCD3, PLCE1, PLCG2, PLCL1, PLD1, PLD2, PLD5, PLEC, PLEKHG1, PLEKHG2, PLEKHG3, PLEKHN1, PLEKHS1, PLK2, PLSCR1, PLXNA1, PLXNA3, PLXNA4, PLXNB2, PLXND1, PMEPA1, PMPCA, PNKD, PNPLA3, PNPLA6, PNPLA7, POC1A, POC1B-GALNT4, POFUT3, POLB, POLE, POLR2D, POLR3B, POMP, POT1, POTEC, POTEG, PPARG, PPBP, PPFIA1, PPFIA4, PPFIBP1, PPFIBP2, PPIL2, PPIP5K1, PPME1, PPP1R13L, PPP1R16B, PPP2R1A, PPP2R2C, PPP2R3A, PPP2R5B, PRDM11, PRDM5, PRDX3, PREX1, PRIMPOL, PRKAA2, PRKCA, PRKCI, PRKD1, PRKDC, PRM3, PROK2, PROX2, PRPS2, PRR36, PRR5, PRSS37, PRSS54, PRTG, PSD4, PSMB5, PSMC1, PSMC3IP, PTCHD1, PTGER4, PTGIS, PTGR1, PTH1R, PTH2R, PTPN13, PTPN14, PTPN3, PTPRB, PTPRM, PTPRN, PTPRO, PUM1, PWWP2B, PYGB, PYGL, QRFPR, R3HDM2, R3HDML, RAB40B, RAD50, RAD54B, RAD9A, RAET1G, RAPGEF4, RAPGEFL1, RBBP8NL, RBFOX1, RBFOX3, RBL2, RBM24, RBM3, RBMXL3, RBP2, RBPJ, RCC1, RDH5, REG1A, RELN, REPS1, RESF1, REST, RFC2, RFX5, RFX8, RGL3, RGS14, RGS22, RGS6, RGS7, RGSL1, RHOD, RHOT2, RIGI, RIMBP2, RINL, RIPK2, RMI1, RMND5B, RNASE13, RNASET2, RNF103, RNF111, RNF113A, RNF144A, RNF212, RNF217, RNF224, RNF40, RNFT2, ROCK1, RP1L1, RPA1, RPF2, RPGRIP1L, RPIA, RPS3, RPS3A, RPS6KA2, RPS6KB2, RPTN, RPTOR, RRBP1, RRP12, RSL24D1, RSPH4A, RTCB, RTN4, RTTN, RUFY1, RUNX1, RYR2, RYR3, S100PBP, SAAL1, SAMD4A, SAMD5, SAMD8, SAMD9, SART1, SART3, SBF1, SBNO1, SBNO2, SCAMP1, SCMH1, SCN10A, SCN11A, SCN2A, SCN9A, SDAD1, SDCBP2, SEC16A, SEC23B, SEC24C, SEC62, SECISBP2, SELPLG, SEMA3G, SEMA4B, SEMA5A, SEMA7A, SENP2, SERINC2, SERINC5, SERPINA12, SERPINE1, SERPINE2, SETBP1, SETD1A, SETD3, SETD4, SEZ6, SF1, SFI1, SFSWAP, SFTPD, SGIP1, SGO1, SGSM2, SH2B2, SH2D4A, SH3BGR, SH3D19, SH3TC2, SHB, SHC4, SHISA6, SHMT2, SHROOM3, SHROOM4, SIK3, SIMC1, SIN3A, SIPA1, SIPA1L2, SIPA1L3, SIRAL1, SIT1, SIX4, SKAP1, SLC10A6, SLC12A1, SLC12A3, SLC12A5, SLC13A1, SLC15A4, SLC16A7, SLC18A1, SLC1A1, SLC1A2, SLC1A3, SLC22A1, SLC22A8, SLC23A1, SLC23A2, SLC25A1, SLC25A17, SLC25A37, SLC26A7, SLC26A8, SLC26A9, SLC27A6, SLC2A7, SLC30A10, SLC33A2, SLC34A2, SLC35F6, SLC38A10, SLC39A6, SLC43A1, SLC44A1, SLC4A11, SLC4A1AP, SLC4A9, SLC5A12, SLC5A4, SLC66A2, SLC6A6, SLC7A6, SLC9A1, SLC9A4, SLC9A6, SLC9C1, SLC9D1, SLCO1C1, SLCO2A1, SLCO2B1, SLCO4A1, SLFN11, SLFN5, SLIRP, SLIT1, SLIT3, SLITRK2, SLITRK6, SLK, SLX9, SMAD1, SMARCA2, SMARCA4, SMARCAL1, SMC1A, SMC3, SMIM21, SMIM23, SMKR1, SMO, SMTNL1, SMURF1, SNX25, SNX27, SNX31, SNX6, SOAT2, SORBS1, SORCS2, SORD, SORT1, SP100, SP2, SPACA6, SPAG17, SPAG5, SPANXB1, SPATA1, SPATA13, SPATA18, SPATA31C1, SPATA31D4, SPATA32, SPECC1, SPEG, SPG11, SPG7, SPHKAP, SPICE1, SPON1, SPRYD3, SPTA1, SPTAN1, SPTB, SPZ1, SRCAP, SREBF2, SRL, SRP68, SRP72, SRPK2, SRRM2, SRRM5, SSH2, SSRP1, SSTR5, ST3GAL1, ST6GALNAC6, ST8SIA3, STAB2, STARD9, STC2, STK32C, STRN, STXBP5L, STXBP6, SUCO, SULT2B1, SUMF2, SUMO3, SUN1, SUOX, SUPT16H, SUPT20HL2, SUSD2, SVEP1, SVIL, SVOPL, SWAP70, SWI5, SYCN, SYMPK, SYNDIG1L, SYNE1, SYNJ2, SYT1, SYTL2, SYTL3, TACC1, TACC2, TADA3, TAF1, TAF12, TAF5L, TAGAP, TAGLN, TANC2, TAPT1, TARBP1, TBC1D10C, TBC1D31, TBC1D5, TBC1D9B, TBCD, TBL3, TBPL1, TBX2, TCF3, TCHH, TCOF1, TCP11L1, TEAD2, TEDC1, TEF, TEK, TEN1, TENM4, TEP1, TEX13B, TEX35, TEX51, TFAM, TFCP2, TFEC, TG, TGM2, TGM4, THADA, THBS2, THPO, THSD7A, TICAM1, TICRR, TIMD4, TIMP1, TINAG, TJP3, TLE1, TLL1, TLN1, TLN2, TLR4, TLX1, TM2D3, TM9SF3, TMCC3, TMCO4, TMCO5A, TMEM128, TMEM156, TMEM171, TMEM213, TMEM236, TMEM237, TMEM259, TMEM26, TMEM270, TMEM63C, TMEM87A, TMF1, TMIGD2, TMPRSS15, TMPRSS3, TNFRSF10C, TNFRSF8, TNK2, TNS1, TNS2, TOGARAM1, TOX, TP53, TP53AIP1, TP53BP1, TP53INP1, TP63, TPO, TPR, TPSAB1, TPSD1, TPTE, TRAF3, TRAF3IP3, TRAF7, TRAIP, TRAPPC10, TRAPPC14, TRAPPC5, TRIM17, TRIM37, TRIM6, TRIM64B, TRIM7, TRIO, TRIOBP, TRMT10B, TRMT2A, TRO, TRPA1, TRPM3, TRPM4, TRPM5, TRPM6, TRRAP, TSC1, TSEN54, TSPAN10, TSPAN32, TSPAN33, TTC17, TTC21A, TTC24, TTC28, TTC29, TTC7B, TTC8, TTLL1, TTLL7, TTN, TUBGCP2, TUBGCP6, TXNDC16, TXNDC2, TXNL4A, TXNRD1, TYRO3, UBA3, UBE2E2, UBE2R2, UBE3A, UBN1, UBR2, UBR5, UCHL5, UCN3, UGGT1, UGT1A10, UGT2B11, UGT3A2, UGT8, UNC13C, UNC45B, UNC5A, UNC80, UNK, UPK1A, UQCC1, USH2A, USP14, USP15, USP18, USP19, USP35, USP45, USP46, UTP15, UTP18, VCAN, VCL, VCPIP1, VEZT, VIT, VPS28, VPS33B, VPS39, VPS54, VPS9D1, VTCN1, VWA3A, VWDE, WASHC4, WDFY4, WDPCP, WDR17, WDR18, WDR35, WDR4, WDR44, WDR64, WDR83OS, WDR86, WDTC1, WHRN, WIPF3, WLS, WNK1, WNK2, WRN, WWOX, WWP1, XAB2, XDH, XG, XIRP2, XPO5, XPOT, XXYLT1, YAP1, YEATS2, YLPM1, YME1L1, ZBTB10, ZBTB14, ZBTB49, ZC3H4, ZC3HAV1, ZC3HAV1L, ZCCHC7, ZCRB1, ZDHHC11, ZDHHC11B, ZFHX2, ZFHX3, ZFHX4, ZFP28, ZFP36L1, ZFPM1, ZFR, ZFYVE26, ZFYVE28, ZGPAT, ZMAT4, ZNF107, ZNF175, ZNF195, ZNF23, ZNF263, ZNF273, ZNF274, ZNF318, ZNF34, ZNF382, ZNF385C, ZNF391, ZNF398, ZNF44, ZNF440, ZNF441, ZNF475, ZNF493, ZNF543, ZNF546, ZNF570, ZNF592, ZNF609, ZNF625, ZNF644, ZNF655, ZNF722, ZNF726, ZNF737, ZNF74, ZNF740, ZNF746, ZNF761, ZNF778, ZNF780B, ZNF845, ZNF98, ZSWIM1, ZSWIM2, ZSWIM6, ZSWIM8, ZSWIM9
Column: 10549_2020_5836_MOESM2_ESM.xlsx-Group_A-Unnamed_11
Caption: Electronic supplementary material 2 (XLSX 275 kb)

Paper: PMC7497675 (part 1 of 2)
